Paper: PMC7618310 (part 6 of 7)
Gene lists read by software from the paper's tables and supplementary files (Rummagene). Names were converted to human gene symbols, whatever the organism studied; row order is not kept.

Column: EMS209392-supplement-Table_S5.xlsx-Mouse_spleen-Spleen_2-_CAPture-MS
Genes (831): AATF, ABLIM1, ACACA, ACACB, ACLY, ACP1, ACP5, ACSL1, ACTA1, ACTA2, ACTB, ACTL6A, ACTN1, ACTN4, ACTR2, ACTR3, ADAR, ADD1, ADD3, AIF1, AKAP12, AKAP8L, AKAP9, AKIP1, AKNA, ALB, ALDH2, ALMS1, ALOX12, ANGPT1, ANK1, ANKRD26, ANKRD44, ANXA2, ANXA6, APOA4, APOE, APOOL, ARCN1, ARHGDIB, ARHGEF17, ARHGEF18, ARL6IP4, ARPC1B, ARPC2, ARPC3, ARPC4, ARPC5, ARPC5L, ASAP2, ASH2L, ASPN, ATAD2, ATE1, ATP5F1A, ATP5F1B, ATP6V1B2, ATRX, BAG3, BAG5, BANF1, BANK1, BASP1, BAZ1B, BCLAF1, BGN, BIN2, BLVRB, BOP1, BRD9, BRIX1, C2CD3, C3, CA2, CACTIN, CAD, CALM1, CALR, CAMK2D, CAMP, CAPZA1, CAPZA2, CAPZB, CARD11, CAVIN1, CAVIN2, CBS, CBX1, CBX3, CBX5, CBX6, CCAR2, CCDC34, CCDC61, CCDC77, CCDC88A, CCHCR1, CCP110, CCSAP, CCT5, CCT8, CD68, CDC14A, CDC42EP1, CDC5L, CDCA8, CDK5RAP2, CDKN1B, CDKN2AIP, CEBPZ, CELA1, CELA2A, CEP120, CEP128, CEP135, CEP152, CEP162, CEP164, CEP170, CEP192, CEP20, CEP250, CEP295, CEP41, CEP43, CEP44, CEP57, CEP63, CEP68, CEP70, CEP76, CEP78, CEP89, CEP95, CEP97, CERK, CETN2, CETN3, CFL1, CGNL1, CHCHD3, CHD8, CHMP4B, CHTOP, CKAP5, CKB, CLASP2, CLIC1, CLINT1, CLTC, CLU, CNN1, CNN2, CNP, CNTLN, CNTRL, CNTROB, COCH, COL12A1, COL14A1, COL15A1, COL18A1, COL1A1, COL2A1, COL4A2, COL6A1, COL6A2, COL6A5, COPA, COPB1, COPB2, COPE, COPG1, CP, CPQ, CRBN, CREB1, CREG1, CRNKL1, CROCC, CRTC3, CSE1L, CSK, CTCF, CTNNA1, CTSB, CTSD, CTSZ, CWC25, CYTH4, DAPK3, DARS1, DBN1, DBNL, DCLK1, DCN, DCTN1, DDB1, DDX10, DDX17, DDX21, DDX24, DDX27, DDX41, DDX5, DDX54, DDX56, DEDD, DES, DHX15, DHX9, DNAJA1, DNAJA2, DNAJB11, DNAJC9, DNM3, DNTTIP2, DOCK2, DOCK8, DPYSL2, DPYSL5, DSP, DSTN, DYNC1H1, EBNA1BP2, ECM1, EDC4, EEF1A1, EEF1D, EEF2, EFHD1, EFTUD2, EIF3B, EIF4A1, EIF4A3, EIF4G3, EIF5A, EIF6, ELAVL1, ELF2, ELN, EMD, EMILIN1, EMSY, ENO1, EPB41, EPB41L2, EPSTI1, EPX, F13A1, F5, FAM120A, FASN, FBL, FBN1, FBXW11, FERMT3, FGA, FGB, FGG, FGR, FHOD1, FIZ1, FLNA, FLNB, FLNC, FMR1, FN1, FTH1, FTSJ3, FYTTD1, GAPDH, GATAD1, GLYR1, GNAI2, GNL2, GNL3, GPATCH8, GRB2, GSN, GTF2A1, GTPBP4, H1-0, H1-2, H1-4, H1-5, H2AX, H2AZ1, HADHA, HAUS1, HAUS2, HAUS3, HAUS4, HAUS5, HAUS8, HCFC1, HDAC1, HDAC2, HEXB, HNRNPA1, HNRNPA2B1, HNRNPA3, HNRNPC, HNRNPD, HNRNPF, HNRNPH1, HNRNPK, HNRNPL, HNRNPM, HNRNPU, HNRNPUL2, HP1BP3, HSBP1, HSP90AA1, HSP90AB1, HSP90B1, HSPA4, HSPA5, HSPA8, HSPA9, HSPB1, HSPG2, HYLS1, IFFO1, IKZF3, IL16, ILF2, IMMT, IMPA1, INPP5D, IQSEC1, ITGA2B, ITGB3, ITGB3BP, ITIH5, JCHAIN, JUP, KANK2, KANK3, KCTD10, KDM5A, KIAA0586, KIAA0753, KIAA1217, KIF21B, KIF2A, KLHL6, KMT2A, KPNA2, KPNA4, KPNB1, KRT1, KRT10, KRT14, KRT18, KRT19, KRT2, KRT5, KRT6A, KRT7, KRT75, KRT77, KRT79, KRT8, KRT80, LAMA2, LAMA4, LAMA5, LAMB1, LAMB2, LAMB3, LAMC1, LARP7, LBR, LCK, LCP1, LDHA, LGALS1, LGALS3BP, LIMA1, LMNA, LMNB1, LMNB2, LPP, LPXN, LRRC45, LSP1, LTBP1, LUC7L, LUC7L2, LUC7L3, LUM, MACF1, MAP3K1, MAP7D1, MARCKS, MARK4, MATR3, MCCC1, MDH1, MECP2, MKI67, MLF2, MMRN1, MNS1, MORF4L1, MPEG1, MPHOSPH9, MPRIP, MSN, MTAP, MYADM, MYBBP1A, MYH10, MYH11, MYH9, MYL12B, MYL6, MYL9, MYLK, MYO10, MYO1B, MYO1C, MYO1E, MYO1F, MYO1G, MYO6, MZT1, N4BP3, NAP1L1, NCKAP5L, NDE1, NEDD1, NEFH, NEFL, NEFM, NES, NFATC2, NID1, NID2, NIFK, NIN, NKAPL, NME7, NOC2L, NOL12, NOM1, NONO, NOP14, NOP56, NOP58, NPAT, NPM1, NPNT, NR1I3, NUCB2, NUCLEOLIN, NUMA1, NUP155, NUP214, NUP98, NVL, ODF2, OFD1, OGDH, OGT, OLFM4, PABPC1, PALM, PARP1, PARVB, PCBP1, PCBP2, PCCA, PCCB, PCM1, PCMT1, PCNT, PDCD6, PDCD6IP, PDE4DIP, PDIA3, PDLIM2, PDLIM4, PDLIM5, PEAK1, PEBP1, PES1, PF4, PFKP, PFN1, PGK1, PHF12, PHGDH, PIBF1, PKM, PLBD1, PLBD2, PLD4, PLEC, PLG, PLIN1, PLIN4, PML, PNN, POC1A, POC1B, POC5, POLDIP3, POLR2A, POLR2B, POLR2E, POLR3H, POSTN, PPAN, PPFIA3, PPIA, PPIB, PPP1CA, PPP1R18, PPP1R9B, PPP2CB, PPP2R1A, PPP2R3C, PRDX1, PRDX2, PRDX3, PRELP, PRG2, PRKACA, PRKAR2A, PRKCA, PRKCB, PRMT1, PROSER3, PRP4K, PRPF19, PRPF40A, PRPF8, PRPH, PSAP, PSMC2, PSMD2, PTBP1, PTPRC, PWP1, QTMAN, RAB10, RAB5B, RAC2, RAD21, RAI14, RALY, RAN, RANBP2, RANBP3, RAP1A, RASA3, RASAL3, RASIP1, RBBP4, RBBP6, RBBP7, RBM10, RBM14, RBM22, RBM39, RBMXL1, RCC2, RCN2, RNF112, RNH1, RNPS1, RP9, RPF1, RPL10, RPL10A, RPL11, RPL12, RPL13, RPL13A, RPL14, RPL15, RPL17, RPL18, RPL19, RPL22, RPL23, RPL23A, RPL24, RPL26, RPL27, RPL27A, RPL28, RPL29, RPL3, RPL34, RPL35, RPL36, RPL37A, RPL38, RPL4, RPL6, RPL7, RPL7A, RPL7L1, RPL8, RPLP1, RPLP2, RPN1, RPN2, RPS11, RPS13, RPS14, RPS15, RPS16, RPS17, RPS18, RPS19, RPS2, RPS20, RPS24, RPS26, RPS27, RPS27L, RPS3, RPS4X, RPS6, RPS8, RPS9, RPSA, RRP12, RRP1B, RRP8, RRP9, RSBN1, RSL1D1, RSU1, RTTN, S100A10, S100A16, S100A4, SAFB, SAMHD1, SART1, SAXO6, SCAF1, SCLT1, SDAD1, SDC4, SDCCAG8, SEC23B, SEC61B, SENP7, SERPINF2, SERPINH1, SET, SETD1A, SF3B1, SFPQ, SIN3B, SIPA1L1, SIRT7, SLAIN2, SLC25A3, SLTM, SMAP2, SMARCA4, SMARCA5, SMARCC2, SMARCD2, SMC3, SMCHD1, SMTN, SNRNP200, SNTB2, SNU13, SOD1, SON, SORBS2, SP100, SP110, SP2, SPATA6, SPICE1, SPOUT1, SPTA1, SPTAN1, SPTB, SPTBN1, SRRM1, SRRM2, SRRT, SRSF1, SRSF2, SRSF3, SRSF6, SRSF7, SSNA1, STAT1, STK26, STK38, STK4, STRAP, SUB1, SUMO2, SUN2, SURF6, SYK, SYNCRIP, SYNE1, SYNM, SYNPO, SYNPO2, TAF1, TAF10, TAF11, TAF12, TAF13, TAF2, TAF3, TAF4B, TAF5, TAF6, TAF8, TAF9, TAF9B, TAGLN, TAGLN2, TARDBP, TBC1D31, TBP, TCHP, TCOF1, TENT4B, TGFB1, TGM2, THAP11, THBS1, THRAP3, TIMP3, TINAGL1, TJP1, TKT, TLN1, TMEM43, TMOD3, TMPO, TNS3, TOP2B, TOR1AIP1, TPD52L2, TPI1, TPM1, TPM2, TPM3, TPM4, TPP1, TPR, TRA2B, TREML1, TRIM10, TRIM27, TRIM28, TRIM58, TRIM7, TTF1, TUBA1B, TUBAL3, TUBB, TUBB1, TUBB2A, TUBB4A, TUBG1, TUBGCP2, TUBGCP3, TUBGCP4, TUBGCP5, TUBGCP6, TUFM, TXNDC5, U2AF2, UBA1, UBAP2L, UBB, UBE2N, UGGT1, USP5, USP7, USP9X, UTP11, UTP14A, UTP18, UTP23, VAPA, VAV1, VCL, VCP, VDAC2, VDAC3, VIM, VNN1, VPS35, VPS4A, VTN, VWF, WDR12, WDR5, WDR75, WDR82, WDR90, WRAP73, XPO1, YBX1, YTHDC1, YTHDF3, YWHAB, YWHAE, YWHAG, YWHAH, YWHAQ, YWHAZ, ZBTB33, ZBTB44, ZC3H12D, ZC3H18, ZCCHC17, ZFP62, ZNF326, ZNF638, ZYX

Column: EMS209392-supplement-Table_S5.xlsx-Mouse_spleen-Present_in_both_1_and_2_while_absent_from_bead-only_and_NIN-KO_HAP1
Genes (504): AATF, ABLIM1, ACTA1, ACTL6A, ACTN4, ACTR2, ACTR3, ADD1, ADD3, AIF1, AKAP12, AKAP8L, AKAP9, AKNA, ALMS1, ANGPT1, ANK1, ANKRD26, ARCN1, ARHGEF17, ARHGEF18, ARL6IP4, ARPC2, ARPC3, ARPC4, ARPC5, ASPN, ATAD2, ATE1, ATRX, BAG3, BAG5, BANK1, BASP1, BAZ1B, BCLAF1, BLVRB, BOP1, BRD9, BRIX1, C2CD3, C3, CACTIN, CALM1, CAMK2D, CAMP, CAPZB, CARD11, CAVIN2, CBS, CBX1, CBX5, CCAR2, CCDC15, CCDC34, CCDC77, CCHCR1, CCP110, CCSAP, CD68, CDC14A, CDC42EP1, CDCA8, CDK5RAP2, CDKN2AIP, CEBPZ, CELA1, CEP120, CEP128, CEP135, CEP152, CEP162, CEP164, CEP170, CEP192, CEP20, CEP250, CEP295, CEP350, CEP41, CEP43, CEP44, CEP57, CEP63, CEP68, CEP70, CEP78, CEP83, CEP89, CEP95, CEP97, CERK, CETN2, CETN3, CGNL1, CHCHD3, CHD8, CHMP4B, CHTOP, CKAP5, CLASP2, CLIC1, CLTC, CLU, CNN1, CNTLN, CNTRL, CNTROB, COCH, COL12A1, COL14A1, COL18A1, COL1A1, COL2A1, COL4A2, COL6A5, COPG1, CROCC, CTNNA1, CTSD, CTSZ, CWC25, DAPK3, DBN1, DBNL, DCN, DDB1, DDX17, DDX21, DDX24, DDX27, DDX41, DDX54, DDX56, DEDD, DHX15, DHX9, DNAJA1, DNAJC9, DNTTIP2, DPYSL5, DYNC1H1, EBNA1BP2, ECM1, EDC4, EEF1D, EFHD1, EFTUD2, EIF4A1, EIF4A3, EIF4G3, EIF6, ELAVL1, ELF2, ELN, EMSY, ENO1, EPB41, EPB41L2, EPSTI1, EPX, F13A1, F5, FAM120A, FBL, FBN1, FBXW11, FERMT3, FGR, FILIP1L, FLNB, FLNC, FMR1, FN1, FTH1, FTSJ3, FYTTD1, GATAD1, GNL2, GNL3, GPATCH8, GSN, GTF2A1, GTPBP4, H2AX, HAUS1, HAUS2, HAUS3, HAUS4, HAUS5, HAUS8, HCFC1, HDAC1, HDAC2, HEXB, HNRNPA1, HNRNPC, HNRNPD, HP1BP3, HSBP1, HSP90AA1, HSP90B1, HSPB1, HYLS1, IFFO1, IKZF3, IMPA1, IQSEC1, ITGA2B, ITGB3, ITIH5, KANK2, KDM5A, KIAA0753, KIAA1217, KMT2A, KPNA4, KPNB1, KRT19, KRT7, LAMA2, LAMA4, LAMA5, LAMB1, LAMB2, LAMB3, LAMC1, LBR, LCK, LCP1, LDHA, LGALS1, LIMA1, LMNB2, LPP, LPXN, LSP1, LTBP1, LUC7L, LUC7L2, LUC7L3, LUM, MACF1, MAP3K1, MAP7D1, MARCKS, MATR3, MDH1, MECP2, MIIP, MKI67, MORF4L1, MPEG1, MPHOSPH9, MPRIP, MSN, MYADM, MYBBP1A, MYH10, MYH11, MYL9, MYLK, MYO10, MYO1B, MYO1C, MYO1E, MYO1F, MYO1G, MYO6, N4BP3, NAP1L1, NDE1, NEDD1, NEFL, NEFM, NES, NFATC2, NID2, NIFK, NIN, NKAPL, NME7, NOL12, NOM1, NONO, NOP14, NOP56, NOP58, NPAT, NPNT, NR1I3, NUCLEOLIN, ODF2, OFD1, OLFM4, PALM, PARVB, PCBP2, PCM1, PCNT, PDCD6IP, PDLIM4, PEAK1, PES1, PF4, PHF12, PHGDH, PIBF1, PLBD1, PLBD2, PLD4, PLG, PNN, POC1A, POC1B, POC5, POLDIP3, POLR2A, POLR2B, PPAN, PPFIA3, PPIB, PPP1R18, PPP1R9B, PPP2R1A, PPP2R3C, PRELP, PRKACA, PRKAR2A, PRKCA, PRKCB, PRP4K, PRPF19, PRPF40A, PRPF8, PRPH, PSMC2, PWP1, RAB10, RAC2, RAI14, RALY, RANBP2, RASAL3, RBBP4, RBBP6, RBM39, RNF112, RNH1, RNPS1, RP9, RPF1, RPL10A, RPL12, RPL14, RPL15, RPL19, RPL23A, RPL26, RPL27, RPL28, RPL29, RPL3, RPL34, RPL36, RPL4, RPL6, RPL7, RPL7L1, RPLP1, RPLP2, RPN1, RPS16, RPS18, RPS20, RPS27L, RRP1B, RRP8, RSBN1, RSL1D1, RSU1, RTTN, SAFB, SART1, SAXO6, SCAF1, SCLT1, SDCCAG8, SEC61B, SENP7, SERPINF2, SIN3B, SLAIN2, SLTM, SMARCA4, SMARCA5, SMC3, SMCHD1, SMTN, SNRNP200, SON, SORBS2, SP100, SP110, SPICE1, SPTA1, SPTAN1, SPTB, SRRM1, SRRM2, SRRT, SRSF2, SRSF7, SSNA1, STAT1, SUMO2, SUN2, SURF6, SVIL, SYK, SYNE1, SYNM, SYNPO, SYNPO2, TAF1, TAF10, TAF11, TAF12, TAF13, TAF2, TAF3, TAF4B, TAF5, TAF6, TAF8, TAF9, TAF9B, TAGLN, TAGLN2, TBC1D31, TBP, TCHP, TENT4B, THRAP3, TMEM43, TMOD3, TMPO, TNS3, TOP2B, TOR1AIP1, TPI1, TPM2, TPM3, TPM4, TPP1, TRA2B, TREML1, TRIM10, TRIM27, TRIM28, TRIM58, TTF1, TUBA1B, TUBB1, TUBG1, TUBGCP2, TUBGCP3, TUBGCP4, TUBGCP5, TUBGCP6, TXNDC5, U2AF2, UBAP2L, UBE2N, UGGT1, USP7, USP9X, UTP11, UTP14A, UTP18, UTP23, VAPA, VAV1, VCL, VCP, VDAC2, VDAC3, VTN, WDR12, WDR5, WDR75, WDR90, WRAP73, XPO1, YBX1, YWHAB, YWHAG, ZBTB33, ZBTB44, ZC3H12D, ZCCHC17, ZFP62, ZNF326, ZYX

Column: EMS209392-supplement-Table_S6.xlsx-Jurkat_CAPture_vs_bead-only-GeneSymbol
Genes (698): AATF, ABCE1, ABCF1, ACACA, ACACB, ACIN1, AHCY, AKAP8, AKAP8L, AKAP9, AKIP1, AKNA, ALB, ALDOA, ALMS1, ALYREF, AMOT, ANKRD26, ANXA11, ANXA2, ARCN1, ARG1, ARGLU1, ARHGDIB, ARL6IP4, ARPC4, ARRB2, ATAD3A, ATP5F1A, ATP5F1B, ATP5F1C, ATP5F1D, AURKA, AURKAIP1, AZGP1, BAG2, BANF1, BAZ1B, BCLAF1, BICD2, BLMH, BMS1, BOLA2, BOP1, BRD9, BRIX1, BUD13, BYSL, C11orf98, C1QBP, C1orf35, C2CD3, CAD, CALM3, CALML5, CAPZB, CASP14, CAT, CBFB, CBX1, CBX3, CBX5, CCDC102A, CCDC138, CCDC14, CCDC15, CCDC171, CCDC18, CCDC34, CCDC59, CCDC61, CCDC77, CCDC86, CCDC88B, CCHCR1, CCNF, CCP110, CCSAP, CCSER2, CCT2, CCT3, CCT4, CCT5, CCT6A, CCT7, CCT8, CD3E, CDC42, CDC5L, CDCA8, CDK5RAP2, CEBPZ, CENPV, CEP112, CEP120, CEP128, CEP131, CEP135, CEP152, CEP162, CEP164, CEP170, CEP19, CEP192, CEP20, CEP250, CEP290, CEP295, CEP350, CEP41, CEP43, CEP44, CEP55, CEP57, CEP57L1, CEP63, CEP68, CEP70, CEP72, CEP78, CEP83, CEP85, CEP85L, CEP89, CEP95, CEP97, CETN2, CETN3, CFAP73, CHCHD3, CHIA, CHTOP, CIBAR1, CKAP2L, CKAP5, CLASP2, CLU, CNTLN, CNTRL, CNTROB, COPA, COPB1, COPB2, COPE, COPG1, COX7A2, COXFA4, CP, CPAP, CPQ, CRBN, CRNKL1, CROCC, CSE1L, CSPP1, CST4, CST6, CSTA, CTCF, CTSD, CTSG, CUL4A, CUL4B, DAZAP1, DBN1, DCD, DCP2, DDB1, DDX10, DDX17, DDX18, DDX21, DDX24, DDX27, DDX3X, DDX41, DDX5, DDX54, DECR1, DEK, DHPS, DHX15, DHX9, DIMT1, DKC1, DLAT, DNAH8, DNAJA1, DNAJA2, DNAJA3, DNAJC10, DNAJC7, DNAJC9, DNTT, DPP4, DSC1, DSG1, DSP, DUSP11, DYNLL1, DYNLL2, EBNA1BP2, ECH1, EDC3, EDC4, EEF2, EIF2S1, EIF2S2, EIF2S3, EIF4A1, EIF4A3, EIF4G2, EIF5B, ENO1, EPB41L5, ERBB4, ERH, ESS2, FABP5, FAH, FAM133B, FAM161A, FAM184A, FASN, FAU, FBL, FBXO31, FLG, FLG2, FLNA, FLNB, FMR1, FRG1, FTSJ3, FUS, FXR1, GADD45GIP1, GAPDH, GFAP, GGCT, GIGYF2, GNL2, GNL3, GOLGA3, GPATCH4, GRB2, GSE1, GSTP1, GTPBP4, H1-2, H1-3, H1-4, H1-5, H2AX, H3-3A, H4C1, HAT1, HAUS1, HAUS2, HAUS3, HAUS4, HAUS5, HAUS6, HAUS8, HBA1, HDAC1, HDAC2, HEATR1, HELZ, HERC2, HLCS, HMG20A, HMGA1, HMGN2, HNRNPA0, HNRNPA1, HNRNPA2B1, HNRNPA3, HNRNPAB, HNRNPC, HNRNPD, HNRNPF, HNRNPH1, HNRNPH3, HNRNPK, HNRNPL, HNRNPM, HNRNPR, HNRNPU, HNRNPUL1, HNRNPUL2, HSBP1, HSD17B10, HSP90AA1, HSP90AB1, HSPA1B, HSPA5, HSPA8, HSPA9, HSPB1, HSPD1, HSPH1, HYLS1, IDH2, IFFO1, IFI16, IGF2BP1, IGF2BP3, ILF3, IMMT, IMP3, IQCC, JCHAIN, JUP, KARS1, KDM1A, KIAA0586, KIAA0753, KIF23, KIF2A, KIF5C, KIZ, KRT1, KRT10, KRT14, KRT15, KRT16, KRT17, KRT18, KRT2, KRT5, KRT6A, KRT6B, KRT77, KRT78, KRT8, KRT80, KRT9, LCK, LCN1, LCP1, LDHA, LGALS7, LLPH, LMNA, LMNB1, LMNB2, LONP1, LRPPRC, LRRC45, LRRC59, LRRCC1, LSG1, LUC7L, LUC7L2, LYAR, LYZ, MACROH2A1, MAGED1, MAK16, MAP7D1, MATR3, MCCC1, MCCC2, MCM3, MGAM, MIB1, MIIP, MKI67, MLF2, MPHOSPH10, MPHOSPH9, MRPL15, MRPL57, MRPS5, MRTO4, MTA2, MUCL1, MYBBP1A, MYH9, MYL6, MZT1, NAALADL2, NAP1L1, NAT10, NDE1, NDUFB4, NEDD1, NEFL, NEK2, NES, NGDN, NIFK, NIN, NKAP, NKAPD1, NME7, NOC4L, NOL10, NOL6, NOL7, NONO, NOP14, NOP16, NOP2, NOP53, NOP56, NOP58, NOVA2, NPHP1, NPM1, NUCLEOLIN, NUDC, NUMA1, NUP214, NUP62, NUP88, NUP98, NUSAP1, ODF2, ODF2L, OFD1, PABPN1, PAICS, PARP1, PC, PCBP1, PCBP2, PCCA, PCCB, PCLO, PCM1, PCMT1, PCNA, PCNT, PELO, PES1, PGAM5, PHF6, PHIP, PHRF1, PIBF1, PINX1, PIP, PKM, PKP1, PKP2, PLEC, PLK1, PML, PNN, POC1A, POC1B, POC5, POF1B, POLDIP3, POLR3H, PPAN, PPARD, PPFIA3, PPIA, PPIL1, PPP1CA, PPP1CC, PPP1R35, PPP1R9B, PPP2R1A, PPP2R1B, PPP2R3C, PRDX1, PRDX2, PRDX5, PRH1, PRKACB, PRKAR2A, PRMT5, PRP4K, PRPF19, PRPF40A, PRPF8, PRSS1, PSIP1, PSMA7, PSMB1, PSMB4, PSMC2, PSMD3, PTMA, PUM3, RAB5A, RAE1, RALY, RAN, RANBP1, RBBP6, RBBP7, RBM14, RBM22, RBM39, RBM8A, RBMX, RBMX2, RCBTB1, RCN2, RIN3, RIOX1, RP9, RPF2, RPGRIP1L, RPL10, RPL11, RPL13, RPL13A, RPL14, RPL15, RPL17, RPL18, RPL18A, RPL19, RPL21, RPL22, RPL23, RPL23A, RPL24, RPL27, RPL27A, RPL28, RPL3, RPL30, RPL31, RPL32, RPL34, RPL35, RPL35A, RPL36, RPL36A, RPL36AL, RPL37, RPL37A, RPL38, RPL4, RPL5, RPL6, RPL7, RPL7A, RPL8, RPL9, RPLP0, RPLP2, RPS11, RPS12, RPS13, RPS14, RPS15, RPS15A, RPS17, RPS18, RPS19, RPS19BP1, RPS2, RPS23, RPS24, RPS25, RPS26, RPS27, RPS27A, RPS28, RPS3, RPS3A, RPS4X, RPS4Y1, RPS6, RPS7, RPS8, RPS9, RRP1, RRP12, RRP1B, RRP8, RRP9, RRS1, RSL1D1, RTTN, RUNX1, RUVBL1, RUVBL2, S100A7, S100A9, SACK1B, SACS, SAP18, SASS6, SAXO6, SBSN, SCGB2A2, SCLT1, SDAD1, SDCCAG8, SEC16A, SEC24C, SEMG1, SEMG2, SERBP1, SERPINB3, SF1, SF3B1, SF3B2, SF3B3, SFI1, SFPQ, SKP1, SLAIN2, SLC25A3, SLC25A5, SLTM, SMAP2, SMARCA5, SMR3B, SNRNP200, SNRPD3, SNRPF, SNW1, SON, SPICE1, SPOUT1, SREK1IP1, SRP14, SRP9, SRRM1, SRSF1, SRSF3, SRSF7, SSBP1, SSNA1, SSRP1, STEEP1, STIL, SUCLA2, SUN1, SUPT16H, SYNM, TBC1D31, TCHP, TCOF1, TGM1, TGM3, THRAP3, THUMPD3, TIMM50, TNPO1, TOP1, TOP2A, TOP2B, TP53, TPI1, TPM3, TRA2B, TRAF5, TRIM27, TRIM28, TTF1, TTLL4, TUBA4A, TUBB, TUBB3, TUBB4A, TUBB4B, TUBG1, TUBGCP2, TUBGCP3, TUBGCP4, TUFM, TXN, UBAP2L, UBTF, UTP11, UTP14A, UTP3, VCP, VDAC2, VIM, VNN1, VNN2, VTN, WDR12, WDR43, WDR47, WRAP73, XPO1, XRCC6, YBX1, YWHAE, YWHAQ, ZAP70, ZC3H18, ZCCHC17, ZNF512, ZSCAN25

Column: EMS209392-supplement-Table_S6.xlsx-U251_CAPture_vs_bead-only-GeneSymbol
Genes (1387): AASS, AATF, ABCC1, ABCD3, ABCF1, ABLIM1, ABT1, ACACA, ACACB, ACE, ACIN1, ACP1, ACSL3, ACTBL2, ACTN1, ACTN4, ACTR2, ACTR3, ADAR, ADNP, AFAP1, AFG2A, AGK, AHCTF1, AHCY, AHNAK, AHNAK2, AIF1L, AIFM1, AIMP1, AIP, AK9, AKAP8, AKAP8L, AKAP9, AKIP1, AKNA, ALB, ALDH18A1, ALMS1, ALYREF, AMDHD2, AMOT, ANAPC2, ANKRD26, ANKRD44, ANXA1, ANXA2, ANXA5, AP2S1, APOL2, APOOL, AQR, ARF4, ARF5, ARF6, ARFGAP2, ARG1, ARGLU1, ARHGAP11A, ARHGEF17, ARID4A, ARL6IP4, ARL6IP6, ARMC8, ARPC1A, ARPC1B, ARPC2, ARPC3, ARPC4, ARPC5, ARPC5L, ARRB2, ATAD2, ATAD3A, ATAD3B, ATP1A1, ATP2A2, ATP5F1A, ATP5F1B, ATP5F1C, ATP5F1D, ATP5ME, ATP5MG, ATP5PD, ATP6V0D1, ATP6V1A, ATP6V1B2, ATRX, AURKB, BAG2, BAG3, BAG4, BANF1, BAZ1B, BAZ2A, BCAS2, BCLAF1, BICD1, BMP1, BMS1, BOLA2, BOP1, BRIX1, BSG, BST2, BUD13, BYSL, C1QBP, C1orf35, C21orf91, C2CD3, CACNA2D1, CAD, CALD1, CALM3, CALML5, CALU, CAMK2D, CANX, CAPZA1, CAPZA2, CAPZB, CARD19, CASK, CASP14, CAT, CAV1, CAVIN1, CBX1, CBX3, CBX5, CBY1, CCAR2, CCDC102A, CCDC12, CCDC127, CCDC137, CCDC14, CCDC15, CCDC171, CCDC18, CCDC181, CCDC30, CCDC34, CCDC57, CCDC59, CCDC61, CCDC77, CCDC8, CCDC86, CCDC9B, CCHCR1, CCNYL1, CCP110, CCSAP, CCSER2, CCT2, CCT3, CCT4, CCT5, CCT6A, CCT7, CCT8, CD109, CD44, CD59, CDC37, CDC40, CDC42, CDC5L, CDCA8, CDH13, CDH2, CDH4, CDK5RAP2, CEBPZ, CENPB, CENPC, CENPH, CEP112, CEP120, CEP128, CEP131, CEP135, CEP15, CEP152, CEP162, CEP164, CEP170, CEP19, CEP192, CEP20, CEP250, CEP290, CEP295, CEP350, CEP41, CEP43, CEP44, CEP55, CEP57, CEP57L1, CEP63, CEP68, CEP70, CEP78, CEP83, CEP85, CEP89, CEP95, CEP97, CETN2, CETN3, CFL1, CGN, CHAMP1, CHCHD3, CHD1, CHD4, CHERP, CHLSN, CHMP2A, CHMP2B, CHMP4B, CHMP5, CHTOP, CIBAR1, CKAP4, CKAP5, CKB, CLIC1, CLIC4, CLINT1, CLTA, CLTC, CMSS1, CNN3, CNOT12, CNOT3, CNOT9, CNTRL, CNTROB, COPA, COPB1, COPB2, COPE, COPS8, COX4I1, COX7A2, COXFA4, CP, CPAP, CPQ, CRBN, CRNKL1, CROCC, CSDE1, CSE1L, CSPP1, CSRP2, CTCF, CTDSPL2, CTNNA1, CTNNB1, CTNND1, CTSA, CTSD, CTTN, CUL4A, CUL4B, CWC15, CWC22, DARS1, DBN1, DBNL, DBT, DCAF13, DCAF15, DCD, DCTN1, DDB1, DDX1, DDX10, DDX17, DDX18, DDX21, DDX24, DDX27, DDX28, DDX39A, DDX39B, DDX3X, DDX3Y, DDX41, DDX47, DDX5, DDX51, DDX52, DDX54, DDX56, DDX60, DDX60L, DEFB106A, DES, DHX15, DHX30, DHX9, DKC1, DLG5, DLST, DMAP1, DNA2, DNAH11, DNAH3, DNAH8, DNAJA1, DNAJA2, DNAJA3, DNAJB11, DNAJB6, DNAJC10, DNAJC9, DNMT1, DNTTIP2, DOCK7, DPP4, DPYSL3, DSC1, DSC2, DSG1, DSG2, DSP, DST, DUSP11, DUT, DYNC1H1, DYNC1I2, DYNLL1, DYNLL2, EBNA1BP2, ECD, ECH1, EDC4, EEF1B2, EEF1D, EEF1G, EEF2, EFHD2, EFTUD2, EHD4, EHMT1, EHMT2, EIF2S1, EIF3B, EIF3C, EIF3D, EIF3H, EIF4A1, EIF4A3, EIF4G1, EIF4G2, EIF5A, EIF6, ELAVL1, EMD, EMG1, ENO1, ENY2, EPB41L2, EPB41L5, EPHA2, EPPK1, EPRS1, ERAL1, ERC1, ERH, ERICH3, ERLIN2, ERP44, ESF1, ESS2, EXOSC10, EXOSC2, EXOSC3, EXOSC6, EZR, FAH, FAM133A, FAM133B, FAM161A, FARP2, FASN, FAT3, FAU, FBF1, FBL, FBXO22, FCF1, FHL2, FKBP8, FLG, FLG2, FLII, FLNA, FLNB, FLOT1, FLOT2, FMNL2, FOXRED1, FRY, FSAF1, FSCN1, FSIP2, FTSJ3, FUBP3, FUS, FXR1, FYTTD1, G3BP1, G6PD, GANAB, GAP43, GAPDH, GATAD2A, GCDH, GCN1, GET4, GFAP, GFPT1, GIGYF2, GJA1, GLB1, GLE1, GLIPR2, GNAI2, GNAI3, GNG10, GNG12, GNL2, GNL3, GOLGA3, GPATCH4, GPC4, GPC6, GPD2, GPX1, GRB2, GRPEL1, GSN, GSTM3, GSTP1, GTF2I, GTPBP4, H1-0, H1-10, H1-2, H1-3, H1-4, H1-5, H2AC21, H2AX, H3-3A, H4C1, HADHA, HAT1, HAUS1, HAUS2, HAUS3, HAUS4, HAUS5, HAUS6, HAUS8, HAX1, HDAC2, HDAC5, HDGFL2, HEATR1, HERC2, HIGD2A, HK1, HLCS, HMG20A, HMGA1, HMGA2, HMGN2, HNRNPA0, HNRNPA1, HNRNPA2B1, HNRNPA3, HNRNPAB, HNRNPC, HNRNPD, HNRNPDL, HNRNPF, HNRNPH1, HNRNPH2, HNRNPH3, HNRNPK, HNRNPL, HNRNPM, HNRNPR, HNRNPU, HNRNPUL1, HNRNPUL2, HP1BP3, HSBP1, HSP90AA1, HSP90AB1, HSP90B1, HSPA1B, HSPA4, HSPA5, HSPA8, HSPA9, HSPB1, HSPB8, HSPD1, HSPE1, HSPH1, HYOU1, IFFO1, IFT81, IGF2BP1, IGF2BP2, IGF2BP3, IK, IKBKB, IL22RA2, ILF2, ILF3, IMMT, IMP3, IMP4, IMPDH2, INA, INCENP, INF2, INPP5K, INTS3, IQCC, IQGAP1, IQGAP3, IRAK1BP1, IRS4, ISG15, ISG20L2, ISY1, ITGB4, ITPR1, ITPR2, ITPR3, ITPRID2, JUND, JUP, KANK1, KANK2, KAT7, KHDRBS1, KHDRBS3, KIAA0586, KIAA0753, KIAA1217, KIAA1671, KIF14, KIF1A, KIF1C, KIF22, KIF23, KIF2A, KIF5B, KIRREL1, KIZ, KMT2A, KPNA2, KPNA4, KPNA6, KPNB1, KRI1, KRR1, KRT1, KRT10, KRT13, KRT14, KRT15, KRT16, KRT17, KRT18, KRT19, KRT2, KRT4, KRT5, KRT6A, KRT75, KRT77, KRT8, KRT80, KRT9, KTN1, LACTB, LAMC1, LAMTOR2, LAMTOR3, LAS1L, LDHA, LDHB, LEMD2, LGALS1, LGALS3BP, LGMN, LIMA1, LIMD1, LIN7C, LMNA, LMNB1, LMNB2, LMO7, LONP1, LRCH1, LRCH3, LRPPRC, LRRC45, LRRC59, LRRFIP2, LSG1, LSM2, LSM8, LUC7L2, LUZP1, LYAR, LYN, LZTS2, MACF1, MACROH2A1, MACROH2A2, MAK16, MAP1B, MAP4K2, MAP7, MAP7D1, MAP9, MAPK1, MAT2A, MATR3, MBTPS1, MCCC1, MCCC2, MCM2, MCM3, MCM5, MCM6, MCM7, MEAF6, MED13, MFAP1, MGAM, MGST3, MICOS13, MIIP, MKI67, MLF2, MPDZ, MPHOSPH10, MPHOSPH6, MPHOSPH9, MPRIP, MRPL1, MRPL11, MRPL12, MRPL15, MRPL24, MRPL28, MRPL47, MRPL57, MRPS14, MRPS15, MRPS17, MRPS26, MRPS27, MRPS34, MRPS5, MRTO4, MSI2, MSN, MT-CO2, MTA2, MTCH2, MTHFD1, MTHFR, MTREX, MTX2, MTX3, MUC16, MUTYH, MX2, MYADM, MYBBP1A, MYEF2, MYH10, MYH14, MYH4, MYH6, MYH9, MYL6, MYLK, MYO19, MYO1B, MYO1C, MYO1D, MYO1E, MYO5A, MYO5B, MYO5C, MYO6, MZT1, NACA2, NALCN, NAP1L1, NAT10, NCBP1, NCBP2, NCKIPSD, NCOA1, NCOA5, NDC1, NDE1, NDUFA13, NDUFA5, NDUFAF3, NDUFB8, NDUFB9, NDUFS1, NDUFS2, NDUFS3, NDUFS7, NDUFS8, NDUFV2, NEDD4L, NEFL, NEFM, NES, NEURL4, NEXN, NF2, NIBAN1, NIFK, NIN, NIP7, NKAP, NKAPD1, NKRF, NME7, NOC2L, NOC3L, NOC4L, NOL10, NOL11, NOL12, NOL6, NOL7, NOL8, NOL9, NOLC1, NONO, NOP14, NOP16, NOP2, NOP53, NOP56, NOP58, NOSIP, NOVA2, NPM1, NQO1, NRM, NSA2, NTM, NUCLEOLIN, NUDC, NUMA1, NUP107, NUP133, NUP153, NUP155, NUP160, NUP205, NUP210, NUP214, NUP50, NUP54, NUP58, NUP62, NUP85, NUP88, NUP93, NUP98, NUSAP1, NVL, NXF1, OAS2, OCIAD2, ODF2, OFD1, OGA, OPA1, OTOF, OTUB1, P4HB, PABPC1, PABPN1, PACSIN3, PAICS, PAK1IP1, PALLD, PALM, PALM2AKAP2, PALS1, PARN, PARP1, PAXIP1, PC, PCBP1, PCBP2, PCCA, PCCB, PCDH10, PCK2, PCLO, PCM1, PCMT1, PCNA, PCNT, PDCD11, PDCD6IP, PDE4DIP, PDHA1, PDHB, PDIA3, PDIA6, PDLIM4, PDPR, PELO, PELP1, PES1, PEX19, PFKP, PFN1, PFN2, PGAM5, PHB2, PHF5A, PHF6, PHGDH, PHIP, PHLDB2, PI4KA, PIBF1, PINX1, PKM, PKP2, PKP4, PLEC, PLEKHA7, PLEKHG1, PLEKHG3, PLEKHM3, PLGRKT, PML, PMPCB, PNN, PNO1, POC1A, POC1B, POC5, POF1B, POGZ, POLD1, POLDIP2, POLR1F, POLR2A, POLR2B, POLR2C, POLR2D, POLR2E, POLR2G, POLR2H, PPAN, PPARD, PPFIBP1, PPHLN1, PPIA, PPIB, PPIE, PPIL1, PPIL2, PPL, PPP1CA, PPP1CB, PPP1CC, PPP1R12A, PPP1R18, PPP1R26, PPP1R35, PPP1R9A, PPP1R9B, PPP2CB, PPP2R1A, PPP2R3C, PPRC1, PRC1, PRDX1, PRDX2, PRDX5, PRKACA, PRKACB, PRKAR1A, PRKAR2A, PRKAR2B, PRKCA, PRKDC, PRKRA, PRMT1, PRNP, PROSER3, PRP4K, PRPF19, PRPF38A, PRPF40A, PRPF6, PRPF8, PRPH, PRPS1, PRPS2, PRRC2C, PRSS1, PSIP1, PSMC2, PSMC3, PSMC5, PSMD3, PTBP1, PTBP3, PTGES3, PTMA, PTPN14, PTPRR, PUM3, PWP1, PWP2, QKI, RACGAP1, RACK1, RAD21, RAD23B, RAE1, RAI14, RALY, RAN, RANBP2, RARS1, RASSF8, RBAK, RBBP4, RBBP7, RBFOX2, RBM12B, RBM14, RBM17, RBM19, RBM22, RBM25, RBM28, RBM34, RBM39, RBM8A, RBMX, RBMX2, RBMXL1, RCC1, RCC2, RCL1, RCN2, REXO4, RFC4, RHOT2, RIF1, RMDN3, RNASEH2B, RNF2, RNMT, RNPS1, RP9, RPA1, RPA2, RPA3, RPF1, RPF2, RPGRIP1L, RPL10, RPL10A, RPL11, RPL12, RPL13, RPL13A, RPL14, RPL15, RPL17, RPL18, RPL18A, RPL19, RPL21, RPL22, RPL22L1, RPL23, RPL23A, RPL24, RPL26, RPL27, RPL27A, RPL28, RPL29, RPL3, RPL30, RPL31, RPL32, RPL34, RPL35, RPL35A, RPL36, RPL36A, RPL36AL, RPL37A, RPL38, RPL4, RPL5, RPL6, RPL7, RPL7A, RPL7L1, RPL8, RPL9, RPLP0, RPLP1, RPLP2, RPN1, RPRD1B, RPS10, RPS11, RPS12, RPS13, RPS14, RPS15, RPS15A, RPS16, RPS17, RPS18, RPS19, RPS19BP1, RPS2, RPS20, RPS23, RPS24, RPS25, RPS26, RPS27, RPS27A, RPS27L, RPS28, RPS3, RPS3A, RPS4X, RPS5, RPS6, RPS7, RPS8, RPS9, RRAS2, RRP1, RRP12, RRP15, RRP1B, RRP36, RRP7A, RRP8, RRP9, RRS1, RSF1, RSL1D1, RSL24D1, RTCB, RTN4, RTRAF, RTTN, RUVBL1, RUVBL2, S100A10, S100A11, S100A6, S100A9, SACK1H, SAFB, SAFB2, SAMM50, SAP18, SARNP, SASS6, SAXO6, SCAF1, SCLT1, SCRIB, SDAD1, SDC1, SDC2, SDCCAG8, SDHA, SDHB, SEC16A, SEC24C, SEC61A1, SEC61B, SEH1L, SELENOF, SENP1, SERBP1, SF3A1, SF3A2, SF3A3, SF3B1, SF3B2, SF3B3, SF3B4, SF3B5, SF3B6, SFPQ, SGPL1, SH3GL1, SH3RF1, SHC1, SHROOM3, SIPA1, SIPA1L1, SIPA1L3, SKP1, SLAIN2, SLC16A1, SLC16A3, SLC1A5, SLC25A3, SLC25A5, SLC25A6, SLC2A1, SLC3A2, SLTM, SLU7, SLX9, SMAP2, SMARCA1, SMARCA4, SMARCA5, SMARCC2, SMARCE1, SMC1A, SMC2, SMC3, SMC4, SMC5, SMC6, SMNDC1, SMU1, SNAP23, SND1, SNRNP200, SNRNP40, SNRNP70, SNRPA1, SNRPB2, SNRPC, SNRPD1, SNRPD2, SNRPD3, SNRPF, SNTB2, SNU13, SNW1, SNX27, SNX29, SNX9, SON, SORBS2, SORBS3, SOX2, SP100, SPATA31C2, SPECC1, SPECC1L, SPICE1, SPOUT1, SPTA1, SPTAN1, SPTBN1, SPTBN2, SREK1IP1, SRP14, SRP9, SRRM2, SRSF1, SRSF10, SRSF2, SRSF3, SRSF4, SRSF5, SRSF6, SRSF7, SRSF9, SSB, SSNA1, SSR1, SSR3, SSRP1, STAG1, STAT3, STAU2, STEEP1, STOM, STOML2, STX7, SUB1, SUGP2, SUN1, SUN2, SUPT16H, SUPT6H, SVIL, SYF2, SYNCRIP, SYNE1, SYNE2, SYNE3, SYNM, SYNPO, TAF15, TAF6L, TAGLN2, TAP2, TARDBP, TAS1R1, TBC1D31, TBL3, TCHP, TCIRG1, TCOF1, TCP1, TFAM, TFIP11, THRAP3, THY1, TIMM13, TIMM50, TINAGL1, TJP1, TJP2, TLN1, TLN2, TMA16, TMED10, TMED2, TMEM201, TMEM214, TMOD3, TMPO, TMPRSS11A, TNC, TNPO1, TNS3, TOM1, TOM1L2, TOMM20, TOMM40, TOP2A, TOP2B, TP53, TP53BP1, TPI1, TPM3, TPM4, TPR, TPRN, TPT1, TRA2A, TRA2B, TRAF5, TRAP1, TRIM27, TRIM28, TRIP6, TRIR, TRPM1, TSFM, TSPO, TUBA1C, TUBA4A, TUBB, TUBB4B, TUBB6, TUBG1, TUBGCP2, TUBGCP3, TUFM, TWNK, TXN, U2SURP, UBA1, UBA6, UBAP2L, UBL5, UBTF, UGGT1, UHRF1, UPF1, UQCRB, UQCRC1, URB1, URB2, USP36, UTP11, UTP14A, UTP15, UTP18, UTP20, UTP3, UTP4, UTP6, UTRN, VAPA, VCL, VCP, VDAC1, VDAC2, VDAC3, VIM, VNN1, VNN2, VPS72, VTN, WARS1, WDR12, WDR13, WDR18, WDR3, WDR36, WDR43, WDR46, WDR74, WDR75, WDR76, WIZ, WRAP73, XAB2, XRCC5, XRCC6, XRN2, YBX1, YBX3, YES1, YJU2, YME1L1, YTHDC1, YWHAB, YWHAE, YWHAG, YWHAQ, YWHAZ, ZBTB11, ZC3H14, ZC3H18, ZC3HAV1, ZCCHC17, ZFR, ZKSCAN8, ZMYM3, ZMYND8, ZNF12, ZNF326, ZNF37A, ZNF384, ZNF512, ZNF638

Column: EMS209392-supplement-Table_S6.xlsx-U251_vs_Jurkat_CAPture-GeneSymbol
Genes (125): AKAP9, AKIP1, AKNA, ALMS1, ARRB2, BCLAF1, C2CD3, CCDC15, CCDC171, CCDC18, CCDC34, CCDC59, CCDC61, CCDC77, CCHCR1, CCP110, CCSAP, CCSER2, CDK5RAP2, CEP112, CEP120, CEP128, CEP135, CEP152, CEP162, CEP164, CEP170, CEP19, CEP192, CEP250, CEP290, CEP295, CEP350, CEP41, CEP43, CEP57, CEP57L1, CEP63, CEP68, CEP70, CEP78, CEP89, CEP95, CEP97, CETN2, CETN3, CKAP5, CNTRL, CNTROB, COPA, COPB1, COPB2, COPE, CPAP, CRBN, CROCC, CUL4A, DDB1, DDX24, DDX41, DYNLL1, DYNLL2, EDC4, ERH, FAM161A, GNL2, HAUS1, HAUS2, HAUS3, HAUS4, HAUS5, HAUS6, HSBP1, IQCC, KIAA0586, KIAA0753, LRRC45, MLF2, MPHOSPH9, MZT1, NDE1, NIN, NME7, NOP53, NUSAP1, ODF2, OFD1, PCM1, PCNT, PIBF1, POC1A, POC1B, POC5, PPP2R3C, PRKAR2A, PRP4K, RBM39, RPGRIP1L, RPL10, RPL19, RPL24, RPL28, RPS13, RPS17, RPS2, RPS4X, RPS6, RTTN, SASS6, SAXO6, SDAD1, SPICE1, SSNA1, TBC1D31, TCHP, THRAP3, TRAF5, TRIM27, TUBA4A, TUBB, TUBB4B, TUBG1, TUBGCP3, WRAP73, ZNF512
